Paper: PMC12266719
Source: Rummagene, which extracts columns of genes from supplementary tables. Genes are given as human symbols even where the study used another organism, and not in the table's order.

Column: elife-103073.nxml-Table_2-Gene
Genes (7): ACTB CASP3 CCNB1 CCND1 CDKN2A IL6 MKI67
